Paper: PMC6836416
Gene lists read by software from the paper's tables and supplementary files (Rummagene). Names were converted to human gene symbols, whatever the organism studied; row order is not kept.

Column: 12864_2019_6202_MOESM1_ESM.xlsx-Table_S1-Unnamed_2
Caption: (DEG) between breeding stages, whereas the HB had only one DEG. The VmT had **1**  Additional file 1: Table S1. Differentially expressed genes between territory establishment and incubation in the ventromedial telencephalon(VmT),hypothalamus(HYPO), and hindbrain(HB). Table S2. Old change were analyzed . The most specific terms with significant effects(Fisher’s adjusted p < 0.001) and that contain > 3 genes are reported. Ont = Ontology (BP = Biological Process; CC = Cellular Component.Table S3. List of the candidate aggression-related genes detected in our dataset. The list of relevant pathways was obtained from the literature (Nelson,2005;Filby et al.,2010) and functions are from GeneCards (https://www.genecards.org)Table S4. RNA-Seq mapping statics, including total read pairs from the sequencer, total read pairs after trimming, total read pairs mapped(both reads in the pair mapped to the same manuscript),and percentage mapped
Genes (940): CCM2, EBF1, ALDOC, TIMM10, ENTR1, DKK3, DHRS11, PAQR9, PLEKHH3, ANP32A, LAPTM4A, CADM3, DNAJB5, PNISR, ALDH18A1, FTSJ3, DCAF15, PGBD5, VSTM2B, NUDT8, EXOSC5, RHOB, MRPL16, LMAN2L, TRAPPC12, CD320, KRI1, COLGALT1, WDR35, TPP1, FKBP11, PGAP3, DCLK2, ULK3, MBD1, OSR1, OST4, ADCY6, ELOF1, GIT1, ADGRA2, BANF1, SCAF1, VPS35, GAS2L1, PRICKLE4, NCS1, KLHL38, GALNT10, HNRNPDL, FOXC2, TFEB, RPS3, DRC10, EML1, OGT, ATP4A, CBX1, GGCX, PBDC1, SOX14, BLTP3A, GATA3, PTPRA, SH3GL1, GABRB3, GRAMD1B, MRPS21, LCORL, WBP1, ADAMTS6, ANKRD24, IKZF5, TCF15, UBE2E2, NOSIP, C2CD4C, KCNMA1, WWOX, VPS9D1, VPS4A, NR2F1, PHGDH, CLP1, LPGAT1, COL5A1, SLC5A6, FBXO41, NAP1L1, SASH3, TIMM50, LONRF3, RAI14, WDR54, GANAB, TMCO6, HAPLN2, DYNC1I1, UTP14A, KLHL12, MAF1, N4BP3, INSYN1, DBN1, GNL1, TP53I11, SSR4, OTUD7B, YPEL4, HSPA5, DDIT4, USP15, PTCH2, DMWD, GSE1, ACTC1, RSL24D1, AVPR1A, SENP3, RNF130, TM9SF4, ARHGAP44, AKAP8L, PEX19, PACSIN1, CCDC149, ACO2, NAA40, KDM1A, RIF1, ALDH4A1, CDC42BPA, EPM2A, IFI30, SERBP1, KCNAB2, GRB10, MPPED2, TMEM132E, BSDC1, PTTG1, DUSP23, SRRT, TBC1D10A, CBX6, CACNB3, KAZALD1, CASKIN2, ALPL, IGFBP4, RHBDL1, WNK4, CBX8, CYC1, MLST8, SEPTIN5, XRN1, RAB5B, RPTOR, CHMP5, GATAD2A, DDX5, ERCC2, ATP6V0A1, CS, CNPY2, NPTX1, ASAP3, ATP5MC2, SRSF11, PREB, STXBP1, FEN1, AMDHD1, KLC1, RNF157, SPHK1, FZD9, ACOT7, CIC, MPV17L2, ARL2, ILK, SLC43A3, RASD2, SLC4A2, TNPO2, NUDT16L1, RPUSD3, RBBP5, SAMD4A, FYCO1, CIDEC, MPND, THOP1, SF3B4, HSPH1, TRIM35, NDRG2, CEBPD, NDRG4, RUVBL2, PAM16, MYO5A, BLTP2, HYAL3, RAPGEF3, SLC3A1, COASY, ATAT1, RPLP1, R3HDM1, COL14A1, EIF5A2, DCAF8, RHBDD2, SH3YL1, TMSB15B, KCNS1, EFNA3, TMBIM6, RAMP1, CRYAB, FAM13B, SENP6, WDR81, TCIRG1, KXD1, SMPDL3B, ASS1, TUBB3, RARRES2, GNMT, SRA1, TRPV1, EXT2, TEX261, IRF2BPL, S100A11, QSOX1, CSK, RPS29, SYNDIG1, RNF7, BCAN, AFAP1L1, ITM2A, MEN1, WHRN, POU6F1, ZC3H12A, MRPL24, PSMC5, NBAS, CASTOR1, FAM222A, SRCIN1, CTNND1, FURIN, DYNC1I2, NAGLU, SLC26A11, SLC35F5, BCL6, SRSF4, DDX54, PPP1R9B, SLC30A7, ACTL6B, CNIH3, SH2D3C, ABCC8, ABCB8, OPA3, VPS51, LSM1, QSER1, ITGA11, NDUFS8, TEPSIN, EXTL1, THRAP3, ATP1B2, TMEM127, EEF2, TMEM233, ABHD17A, MSH2, NCAM1, NTRK3, CFAP61, LRP2BP, ADAM10, ANKRD13D, KDM4C, VPS11, CLCN2, TXNIP, PARD6B, MYLK, MBP, CISH, AMIGO1, ZNF652, ARFIP2, PCYOX1L, EBP, LRRN2, ALKAL1, ALAD, SHISA4, ADGRL4, ARL16, TUBA3E, WFS1, NFIX, KCNJ10, KDR, UBALD2, CARTPT, PUM3, PDXK, INPP4A, TEK, NOL4, GOLGA7B, MRPS23, ARHGAP22, HDHD3, HIP1, EIF5B, UNC13D, EIF2B5, ETV5, FSD1, PDLIM2, RPL23A, FBL, GLCE, ARHGAP18, DAP3, IL34, IFT140, HMG20B, SNPH, ZNF687, MAST1, C1QTNF5, NDUFV1, SPTBN1, MRPL2, LMO3, SF3B2, CORO6, CANT1, RXRA, RFT1, PHF20, NEU4, UBN2, MASTL, GBA1, CEND1, FAM43B, RFXANK, NRN1, MON1B, MRPL43, GNA13, ACOT11, DNMT1, MYO10, SMYD5, HMX3, POLR3D, ABT1, FAM43A, RPS25, RASL10B, KCNQ5, UBFD1, SCN1B, SRD5A1, SCRT2, HOOK3, TINAGL1, HAPLN4, FCHO1, CLSTN1, SPAG7, EYA2, SEMA4A, FMOD, TIMP4, KCNC2, KAT8, HSPA4L, PLEKHA6, VWA1, ITGB4, TMEM59L, RPH3A, NAP1L4, SPR, HDDC3, ECSIT, SMARCA1, PDAP1, ANK2, ATP5MC1, GALNT17, BCLAF1, HAP1, BTBD17, GPX2, CCDC137, JUND, EPAS1, MPP3, RHOC, THY1, SANBR, ENOX1, PC, RELL2, CHGB, UBE2Q2, MCF2L, SH3D19, TMPO, NBR1, RIMS3, DBNDD1, GAL3ST1, NOB1, SLC35D1, MID1, LRPAP1, SDSL, VAX2, ZNF703, IER5, NFE2L1, PTPN23, DHPS, RTN4, DUSP26, DNAJB2, ABCG4, SLC4A8, ABHD14A, CXXC1, EIF3CL, BRD7, NDUFA13, PKM, CAPN1, KANSL2, EIF3K, ATP1A1, ARHGAP23, SP1, ATP1A4, PRPF31, SNX21, PLEKHG3, BASP1, GAREM2, GLG1, MINDY1, ACTG1, TUBA1A, SNAP29, KIFAP3, SLC12A9, RBM15B, HNRNPC, TKFC, RGS20, PRRT3, VWA5B1, CEP83, ALDH1A1, GDI2, RPL4, KDM5B, XPNPEP3, IRF2BP2, ILF2, TP53BP1, DTX1, EIF4B, CLDN11, VPS37D, ITGA3, SULF2, TRIM3, PARG, NUP153, FER, PFKFB3, UCN3, FAM135A, B4GAT1, GK5, MRPL17, DUSP3, SEMA4C, PSMD4, SOSTDC1, ABHD8, MRPL45, GPLD1, HYAL2, SLCO1A2, EEF1A2, CBX4, DUSP6, VTN, NDUFA1, GATAD2B, MRPS12, LRAT, RPL12, UTP4, B3GALT4, TNIP1, MCAM, SAE1, CNP, TMEM269, CHMP1A, MTFR1, MAP7D1, RACK1, FLII, PVALB, TADA3, FAM181B, TMEM254, GET3, AGT, UBA52, USP21, DPYSL4, MRPS11, PPIA, TMEM132A, SHC2, ACTN1, CLPP, RNF208, ZNF362, MARCKSL1, CPLX2, PHYHIP, CBLN4, CDIP1, COG1, PLCB4, MKRN1, MAPK4, WIPF3, MID1IP1, TRAK1, LHCGR, ZC3H10, SART1, CARNS1, ANAPC11, FBXL5, PNPT1, RASSF1, ZFP36L2, G0S2, GSC2, PLN, WSCD2, AHCYL2, IDH3B, RUSC1, RPS26, PDIA6, VSTM2L, APC2, SOX8, KLF10, DDX23, SLC48A1, PAFAH1B1, SLC60A1, SCN2B, PPHLN1, HSP90B1, NEU2, SUPT5H, CTC1, FSTL4, RALGDS, ARC, PARVG, CHTOP, GNB1, RAD23A, ADAM11, PDE7B, CRH, MYH9, ARHGAP35, SEMA3G, RBMS2, RAD54L2, SORBS2, PRICKLE2, TAFA1, ECHS1, NABP1, FSCN1, KIF1C, BMP4, TMEM179, POU3F2, RPL19, DHX58, TAF6L, ALG11, H2AC20, MAB21L2, MPP2, CARM1, NAXE, DTX4, OGG1, BNIP3, APBB1, TUBB, SNX27, EEF1G, ACVRL1, EMB, PSMB3, KLHL28, GLMP, NRXN3, PCSK2, SLC27A3, RNF44, BAG6, NAA80, PPFIA4, SREBF1, GRN, VCAN, PRDX1, PKD2L1, MAN2B2, PSMB7, NOP56, RTN1, RAB11FIP5, NFRKB, SPG11, PDIK1L, LGI3, ANKZF1, NDUFS2, GRIPAP1, KIF1A, CKAP2, ARNT2, TOMM5, ARHGDIG, LMF2, NDUFA7, SSBP3, CORO1B, GCFC2, HES1, ATP6V1H, CKMT1A, ATRX, CCK, CHSY1, LAMTOR5, TBC1D9B, MRPS2, MTFR1L, PLPP3, AK1, TMSB4X, LMTK1, REEP6, STAT6, WDR55, NACC2, ARPP21, ANKRD11, RPL13, DNM1, MAFA, TAGLN2, SBF1, SLC8B1, DAO, SBK1, TRAF4, CEP128, APP, OGA, RUNDC3B, RUNDC1, SHANK3, UBALD1, MED19, ID1, RPL14, CAMTA2, CCS, NCAN, ACHE, CDC42EP4, KDM2A, UNC5B, WNT5B, VKORC1L1, KCTD12, SCRN2, PRCC, SQLE, LZTS2, GABBR1, NAT8, CORO7, CLIP3, SHOX2, FASTK, NPVF, SIX1, DECR2, DQX1, FOXB1, FHIP2B, KPNB1, LRRC3C, SRMS, DUSP4, NCOA7, ATP2B3, PSPH, MVD, FABP3, RPLP2, WDR83, EBAG9, PAN3, SDHAF2, MED18, SUOX, RBM23, KIFC3, SYP, FIBP, GNG10, TUBAL3, PLCH1, AFDN, FARSA, ZC3HC1, AHDC1, DOHH, VPS16, MAPK8IP2, CCNT1, ARHGAP6, PAN2, TBC1D1, CBARP, TSFM, SLC13A5, MCRIP2, CDK5R2, HDAC5, STX5, HK3, ANAPC15, HTRA2, SAMD4B, CDR2, TTC24, TPPP3, CSTF2, PSRC1, TRMT1, PPP6R3, AMOTL2, PSMD3, UNCX, PDYN, PLEKHH1, SLC61A1, SUGP1, RWDD2A, MPI, HLTF, PDK2, LMBR1, GHDC, SMARCA4, CLK3, NBL1, TRIM28, TTYH2, ACBD4, AGRN, SGF29, PTPN5, PHC2, ASPNAT, GGACT, BCAP31, TMEM109, HMGA1, NACAD, TMT1A, ATL1, APBA2, ZNF513, GCDH, MAPK8IP3, LARP7, SH2B2, DEF8, R3HCC1L, DSTN, SPATA2L, TSTD2, IGSF21, PLEC, CALM2, PSMB6, PSMB1, MAPRE3, MAX, GJA1, GSG1L, ASIC5, TTI2, TLE5, CLDN5, RSRP1, PRKAG1, GALE, MOGS, COL4A1, TBX15, MAP2, AREL1, ADAM15, IDNK, GOLPH3L, ANKIB1, CRADD, RBM6, RRP8, NIPSNAP1, MAN2B1, NFIC, TIMP2, TBC1D25, FNDC9, RPS6KB2, SPECC1, PFDN2, KIZ, AMT, WWP2, HSD17B8, MYDGF, EPN3, MCRS1, TCF25, QRICH1, HIP1R, PHF24, SNCB, AGGF1, CBFA2T2, GTF3C1, OTUB1, RADIL, SMPD4, RPS28, HUWE1, PPP4R3B, CLU, EPB41L3, ZNF593, NCKAP5L, BRD8, BAHCC1, FNIP2, RPS23, IER5L, FAM171A2, OLIG2, ZNF469, PCSK7, SEZ6, BLM, PEX11B, ARHGAP12, GAL, MANF, RPP25, CDK2AP2, PPIP5K2, PRXL2C, MIEN1, INAFM2, DLG4, UBTD1, NPDC1, SMTNL2, SEMA4B, SEMA7A, LRCH4, ISYNA1, MAP2K7, SIK3, WNK1, LLGL1, PYCR3, FNDC4, PNKD, VWA5B2, CSF1, HDAC4, GTF3C2, SCAP, IRS2

Column: 12864_2019_6202_MOESM1_ESM.xlsx-Table_S3-Unnamed_1
Genes (79): ESR1, AVPR1A, GABBR2, GABRA2, ESR2, GRIN2A, GRM8, PREB, NOS1, CYP17A1, GRM7, ADRA2A, GRIN3A, OPRL1, DDC, HSD11B1, GRIA2, UBN1, GABRA5, DRD2, BDNF, GRIN2B, DBH, GABRB3, ADRB1, GABRB2, GRM1, OPRK1, NR3C1, NPVF, GAD1, PRLHR, LHCGR, OPRM1, HRH2, GRIA4, GABRA6, GRIN3B, GABRA3, OXTR, SLC6A4, GRIK5, GRIK2, COMT, HTR1A, GRIN2D, GRIN2C, GRIK3, GRM2, OPRD1, STAR, PRL, HTR1B, HNMT, GRM4, TH, GABRA1, GRM5, GRIN1, GRM3, CRHR1, GABRB1, GRIK4, CRHR2, NR3C2, CRH, NOSIP, GABRA4, CYP19A1, GABBR1, SRD5A1, HRH1, GNRH1, AR, GRIA3, HRH3, HTR2A, ADRB2, PRLR
